Paper: PMC4694882
Source: Rummagene, which extracts columns of genes from supplementary tables. Genes are given as human symbols even where the study used another organism, and not in the table's order.

Column: oncotarget-06-26018.nxml--Primers
Caption: RT-PCR and Real-time PCR were followed. Primers used in PCR were listed in Table **1**  Primers used in Real-time PCRIL-6MCP-1MIP-1βTNF-αIL-19MMP-2Arg-1FIZZ1IL-10CD47SIRPαGAPDH
Genes (7): CCL2, CD47, GAPDH, IL10, IL6, MMP2, RETNLB
